Gene lists read by software from the paper's tables and supplementary files (Rummagene). Names were converted to human gene symbols, whatever the organism studied; row order is not kept.

Genes (61): ADAMTS18, ASTN2, B4GALT1, BTBD10, CACNG3, CADM1, CCBE1, CDH13, CEP112, CNTN5, CRACD, CRYBG2, CTDSPL, DNAJC13, EPHA10, FHOD3, GABRA1, GALNT18, GRAMD1C, GUCA2A, HLA-DPB1, INPP5A, LMOD1, LYN, MAPK10, MAVS, MDGA2, MTRF1, NCALD, NEBL, PDE1A, PDZRN3, PHACTR1, POLI, PRIM2, PRKCE, PTPN13, PTPRN2, PTPRT, RAB38, RARB, RBFOX1, SCGN, SCN11A, SIM1, SLC17A3, SLC17A4, SLC17A8, SLCO4A1, SOX5, SRBD1, SRGAP3, STARD6, SVIL, TAF4, TANC1, TET3, TICAM1, TMEM163, TMTC1, UQCC2
Column: aging-09-0209-s005.xlsx-Sheet0-Unnamed_1; aging-09-0209-s006.xlsx-sheet0-Unnamed_1
Caption: suggestive SNPs to generate the network analysis, in which 283 SNPs representing 68 genes (**Supplementary Table 4**)

Genes (125): ABT1, ACAA1, AGPAT1, AIRIM, ANKRD9, APC2, APTX, ARID1A, ARID5A, ATP2C2, B4GALT1, BANF1, BTBD10, BTN2A1, BTN2A2, BTN3A2, C18orf54, C1orf122, CADM1, CCNT2, CCSER2, CDC25B, CENPB, CEP85, CORO1B, CTSC, CTSW, DARS1, DGKQ, DLEC1, DNAJA1, DNAJC1, DNAJC13, ERICH4, FAR1, FHL3, GATA5, GNA13, GP5, GRM1, H2BC5, H3C11, H4C3, HFE, HLA-A, HLA-C, HLA-DOB, HLA-DPA1, HLA-DPB1, HLA-DQA1, HLA-DRA, HLA-DRB1, HLA-DRB4, HLA-G, HMGN4, HSD17B11, HSD17B8, IDH1, ILRUN, INPP5A, ITGA4, ITPR3, LTBP3, MAEA, MAP3K11, MGAT5, MON1B, NCAPG2, NEBL, NELFE, NPHP3, NT5E, NTSR1, NUDT7, P3H1, PDE1A, PDIK1L, PGBD1, PLCE1, POLA2, POLI, POLR1H, PRSS16, PSMB9, PTPRT, QTRT2, R3HDM1, RAB23, RANBP9, RARB, RBM45, RING1, RNPEP, SCGN, SELENON, SF3A3, SH3BGRL3, SKIC2, SLC30A2, SLCO3A1, SMU1, SSBP2, SVBP, SVIL, TICAM1, TMEM163, TMEM50A, TNFSF10, TRIM27, TRIM38, TTC21A, TUBB, UBXN11, UST, VARS2, WDR48, WDSUB1, YRDC, ZKSCAN3, ZKSCAN4, ZNF322, ZNF593, ZSCAN16, ZSCAN26, ZSCAN9
Column: aging-09-0209-s008.xlsx-eqtl_all-Unnamed_6; aging-09-0209-s008.xlsx-eqtl_all-Unnamed_13
Caption: Supplementary Text, we obtained a long list of possible SNP relationships with gene expression (**Supplementary Table 7**)

Genes (84): ADAMTS18, ANGPTL4, ASTN2, B4GALT1, BTBD10, CACNG3, CADM1, CARTPT, CCBE1, CCDC85A, CCSER2, CDH13, CEP112, CHST3, CNTN5, COL11A2, CRACD, CRYBG2, CTDSPL, DMRT2, DNAJC13, EPHA10, FAR1, FHOD3, GABRA1, GALNT18, GRAMD1C, GUCA2A, H2BC11, HEY1, HLA-DOA, HLA-DPA1, HLA-DPB1, HTR3A, INPP5A, LMOD1, LYN, MAPK10, MAVS, MDGA2, MINAR1, MTRF1, NCALD, NEBL, PDE1A, PDZRN3, PHACTR1, PLCE1, POLI, POM121L2, PRIM2, PRKCE, PRR5-ARHGAP8, PRSS16, PTH2R, PTPN13, PTPRD, PTPRN2, PTPRT, RARB, RBFOX1, SALL1, SASH1, SCGN, SCN11A, SIM1, SLC17A3, SLC17A4, SLC17A8, SLCO4A1, SRBD1, SRGAP3, STARD6, SVIL, TAF4, TANC1, TBX18, TET3, TICAM1, TMEM163, TMTC1, TNFSF10, UQCC2, UST
Column: aging-09-0209-s009.xlsx-TF_analysis-Unnamed_20
Caption: Applying HaploReg v4.1 analysis to the 536 variants resulted in 9 categories (**Supplementary Table 8**)

Genes (62): ADAMTS18, ARHGAP8, ASTN2, B4GALT1, BTBD10, CACNG3, CADM1, CCBE1, CDH13, CEP112, CNTN5, CRACD, CRYBG2, CTDSPL, DNAJC13, EPHA10, FHOD3, GABRA1, GALNT18, GRAMD1C, GUCA2A, HLA-DPB1, INPP5A, LMOD1, LYN, MAPK10, MAVS, MDGA2, MTRF1, NCALD, NEBL, PDE1A, PDZRN3, PHACTR1, POLI, POM121L2, PRIM2, PRKCE, PTPN13, PTPRN2, PTPRT, RAB38, RBFOX1, SCGN, SCN11A, SIM1, SLC17A3, SLC17A4, SLC17A8, SLCO4A1, SOX5, SRBD1, SRGAP3, STARD6, SVIL, TAF4, TANC1, TET3, TICAM1, TMEM163, TMTC1, UQCC2
Column: aging-09-0209-s003.xlsx-536-Unnamed_2
Caption: 1×10−5 and one SNP attained a p-value of less than p< 1×10−6 (Table 2, **Supplementary Table 2**)

Paper: PMC5310665
